Paper: PMC11045816
Gene lists read by software from the paper's tables and supplementary files (Rummagene). Names were converted to human gene symbols, whatever the organism studied; row order is not kept.

Column: 41598_2024_60137_MOESM2_ESM.xlsx-S1_label_gene-Ferroptosis
Genes (64): ACSL1, ACSL3, ACSL4, ACSL5, ACSL6, AIFM2, AKR1C1, AKR1C2, AKR1C3, ALOX15, ATG5, ATG7, BACH1, CBS, CHMP5, CHMP6, CISD1, COQ2, CP, CTH, CYBB, DPP4, FDFT1, FTH1, FTL, FTMT, GCH1, GCLC, GCLM, GPX4, GSS, HMGCR, HMOX1, HSPB1, IREB2, LPCAT3, MAP1LC3A, MAP1LC3B, MAP1LC3C, NCOA4, NOX1, NOX4, PCBP1, PCBP2, PHKG2, POR, PRNP, SAT1, SAT2, SLC11A2, SLC1A5, SLC38A1, SLC39A14, SLC39A8, SLC3A2, SLC40A1, SLC7A11, STEAP3, TF, TFRC, TP53, TXNRD1, VDAC2, VDAC3

Column: 41598_2024_60137_MOESM2_ESM.xlsx-S1_label_gene-Neutrophil
Genes (33): AQP9, BTNL8, C5AR1, CDA, CEACAM3, CREB5, CSF3R, CXCR1, CXCR2, FCGR3B, FFAR2, FPR1, FPR2, HAL, HSPA6, INKA2, LST1, MAK, MEFV, MGAM, MMP25, MNDA, MXD1, NFE2, P2RY13, PGLYRP1, REPS2, RIPOR2, STEAP4, TNFRSF10C, TREM1, TREML2, VNN2

Column: 41598_2024_60137_MOESM2_ESM.xlsx-S3_contributing_genes-Subtype_Contributing_genes; 41598_2024_60137_MOESM2_ESM.xlsx-S4_Boruta-meanImp; 41598_2024_60137_MOESM2_ESM.xlsx-S6_SVM-FeatureName
Genes (37): ACSL6, AIFM2, AQP9, ATG7, C5AR1, CBS, CHMP6, CREB5, CSF3R, CXCR1, CXCR2, FCGR3B, FPR1, FTH1, GPX4, GSS, HSPA6, HSPB1, LPCAT3, LST1, MAP1LC3A, MGAM, MNDA, NOX4, P2RY13, PHKG2, POR, RIPOR2, SAT2, SLC1A5, SLC3A2, STEAP3, STEAP4, TF, TNFRSF10C, TREM1, VNN2

Column: 41598_2024_60137_MOESM2_ESM.xlsx-S5_LASSO-ACSL6
Genes (13): AQP9, CBS, CHMP6, FCGR3B, FTH1, GPX4, GSS, LPCAT3, MAP1LC3A, SLC1A5, STEAP3, STEAP4, TF

Column: 41598_2024_60137_MOESM2_ESM.xlsx-S7_Randomforest-CBS
Genes (9): AQP9, CSF3R, CXCR2, FPR1, FTH1, LPCAT3, MNDA, STEAP3, STEAP4

Column: 41598_2024_60137_MOESM2_ESM.xlsx-S8_XGBoost-Gain
Genes (30): ACSL6, AIFM2, AQP9, ATG7, C5AR1, CBS, CHMP6, FCGR3B, FPR1, FTH1, GPX4, GSS, HSPA6, HSPB1, LPCAT3, LST1, MAP1LC3A, MGAM, MNDA, NOX4, PHKG2, POR, RIPOR2, SAT2, SLC1A5, SLC3A2, STEAP3, STEAP4, TF, TNFRSF10C
